Gene lists read by software from the paper's tables and supplementary files (Rummagene). Names were converted to human gene symbols, whatever the organism studied; row order is not kept.

Genes (43): ARG1, BCL6, CCR10, CCR3, CCR8, CD14, CD163, CD19, CD1C, CD38, CD5, CD68, CD7, CD80, CD86, CD8A, CD8B, CLEC9A, CTLA4, CXCR5, FOXP3, FUT4, GATA3, HLA-G, ICOS, IL12RB2, IL21R, IL23R, IL27RA, IRF4, KIR3DL1, LAG3, NCAM1, NOS2, RORC, ROS1, SPI1, STAT3, STAT6, TBX21, TGFBR2, THBD, XCL1
Column: fmolb-07-00189.nxml--Gene_marker
Caption: correction of tumor purity, expression levels of ACE2 were significantly correlated with 21, 22, **3**  Correlations between ACE2 and gene markers of immune cells in OV and TGCTCD19CD20CD38CD8ACD8BCXCR5ICOSBCL6IL12RB2IL27RAT-betCCR3STAT6GATA3TGFBR2IRF4PU.1IL21RIL23RRORCSTAT3CCR100.184FOXP3CCR8CD25PD-1TIM-3LAG3CTLA4CD68CD11bNOS2CD86CD80ROSARG1CD163HLA-GCD14CD16BXCL1CD56KIR3DL1CD7CD15CD1CCD141CLEC9ACD1dCD5

Paper: PMC7490340
